Paper: PMC3372776
Gene lists read by software from the paper's tables and supplementary files (Rummagene). Names were converted to human gene symbols, whatever the organism studied; row order is not kept.

Column: 12975_2012_Article_151.pdf-1-IL-6
Genes (8): IL13, MMP3, TIMP1, IL4, ADAM17, MMP9, MRC1, MMP12
